Paper: PMC7171860
Source: Rummagene, which extracts columns of genes from supplementary tables. Genes are given as human symbols even where the study used another organism, and not in the table's order.

Column: 12920_2020_713_MOESM5_ESM.xlsx-Sheet2-Unnamed_1
Caption: hundred nineteen circRNAs were expressed in islet donors in the present study (Supplementary Table **S3**)  Additional file 5
Genes (1756): AACS, AAGAB, AARS1, AATF, ABAT, ABCA10, ABCA3, ABCA5, ABCA6, ABCC1, ABCC8, ABCD3, ABHD2, ABHD3, ABHD6, ABLIM1, ABR, ACACA, ACACB, ACAN, ACAP2, ACER2, ACLY, ACOX1, ACP6, ACSM1, ACVR1, ACVR2A, ADAM17, ADAM9, ADAMTS13, ADAMTS17, ADAMTS18, ADAMTS6, ADARB1, ADCY1, ADCY9, ADGRA2, ADGRB3, ADGRL1, ADK, ADPGK, AEBP2, AFF1, AFF4, AFG3L2, AGAP1, AGK, AGO1, AGO2, AGO4, AGTPBP1, AHI1, AHNAK, AHRR, AKAP13, AKAP6, AKAP7, AKR1A1, AKT2, AKT3, ALDH3A2, ALDH7A1, ALS2, AMBRA1, AMD1, AMFR, AMN1, AMY2B, ANAPC1, ANAPC4, ANAPC7, ANKAR, ANKH, ANKHD1, ANKIB1, ANKRD11, ANKRD12, ANKRD13C, ANKRD17, ANKRD44, ANKS1B, ANO5, ANXA7, AP1B1, AP1M2, AP3B1, AP3S1, AP3S2, APBB1, APBB2, APLF, APOL2, APOOL, APPL2, ARAP2, ARCN1, AREL1, ARF4, ARFGEF2, ARFGEF3, ARHGAP12, ARHGAP26, ARHGAP32, ARHGAP44, ARHGEF10L, ARHGEF12, ARHGEF28, ARHGEF9, ARID1B, ARIH1, ARIH2, ARL13B, ARL6IP1, ARMC2, ARNT2, ARPIN, ASAP1, ASB3, ASCC3, ASH1L, ASH2L, ASXL1, ATAD3B, ATE1, ATF6, ATG10, ATG14, ATG16L1, ATG4B, ATG5, ATG7, ATM, ATP2A2, ATP2B4, ATP2C2, ATP5F1C, ATP6V0A1, ATP6V0A2, ATP6V1A, ATP6V1E1, ATP6V1H, ATP8A1, ATP9A, ATP9B, ATRNL1, ATRX, ATXN1, ATXN10, ATXN2, ATXN7, AZGP1, BABAM1, BACH1, BACH2, BANK1, BANP, BAZ1A, BAZ1B, BAZ2A, BBX, BCAR3, BCAT2, BDP1, BFAR, BIRC6, BMP1, BMPR2, BMS1, BNIP2, BNIP3L, BPTF, BRAF, BRAP, BRCA1, BRD1, BRSK2, BRWD1, BRWD3, BTAF1, BTBD10, BTBD7, BTBD8, BTBD9, C1orf116, C2CD3, C2CD5, C6orf136, C6orf89, C8orf76, CA8, CACNA1A, CACNA1B, CACTIN, CADM1, CALD1, CALU, CAMKMT, CAMSAP1, CAMSAP2, CAND2, CAPN15, CAPN7, CAPRIN1, CAPZA1, CARD11, CARM1, CARMIL1, CARNMT1, CAST, CASTOR2, CATSPERB, CATSPERT, CBFA2T2, CBFB, CBL, CCAR1, CCDC126, CCDC134, CCDC180, CCDC40, CCDC57, CCDC66, CCDC7, CCDC88A, CCDC9, CCDC91, CCNY, CCNYL1, CCSER2, CCT2, CCZ1, CCZ1B, CD99, CD99L2, CDC14B, CDC42BPA, CDC42BPB, CDC73, CDH13, CDK10, CDK13, CDK14, CDK5RAP2, CDK8, CDKL5, CDR2, CDYL, CDYL2, CEACAM16, CEACAM19, CELA3A, CELF1, CEP112, CEP164, CEP192, CEP43, CEP57, CEP70, CEP72, CEP85L, CEP89, CEP95, CERS6, CFAP418, CFTR, CHD1, CHD1L, CHD2, CHD4, CHD6, CHD7, CHD9, CHL1, CHN1, CHPT1, CHSY1, CIRBP, CIZ1, CLASP1, CLASP2, CLCN7, CLEC16A, CLIP1, CLIP2, CLIP4, CLK1, CLK3, CLK4, CLNS1A, CLOCK, CLTCL1, CNKSR3, CNOT2, CNOT4, CNOT6L, CNTN5, COA1, COG3, COG5, COP1, COPS4, COPS7A, COPZ1, COPZ2, COQ10B, COQ5, CORO1C, CPA1, CPEB3, CPEB4, CPLANE1, CPNE3, CPSF2, CPSF4, CPSF6, CPSF7, CPT1A, CRCP, CREBBP, CREBRF, CRIM1, CRISP1, CRKL, CRLS1, CRY2, CSDE1, CSNK1G1, CSNK1G3, CSPP1, CSTF3, CTBP1, CTBP2, CTC1, CTCF, CTDP1, CTNNA1, CTNNA3, CTPS2, CTRC, CUL3, CUX1, CWF19L1, CXorf38, CYB5D2, CYB5R4, CYFIP2, CYP51A1, DAGLB, DAP3, DARS1, DBP, DCAF13, DCAF17, DCAF7, DCP2, DCUN1D4, DDB2, DDI2, DDX17, DDX49, DENND1A, DENND1B, DENND2A, DENND2C, DENND4A, DENND4B, DENND5B, DENND6A, DEPDC5, DGKB, DGKI, DHRS3, DHRS7, DHRSX, DHTKD1, DHX29, DHX36, DHX40, DHX8, DHX9, DIAPH1, DIP2B, DIP2C, DLAT, DLC1, DLG1, DLG5, DMGDH, DMXL1, DMXL2, DNA2, DNAH14, DNAH5, DNAH7, DNAI4, DNAJC1, DNAJC12, DNAJC16, DNAJC6, DNHD1, DNM1, DNM2, DNMT3B, DOCK1, DOCK4, DOP1B, DOT1L, DPH6, DPP8, DPY19L2, DSCAM, DTNBP1, DTWD2, DYM, DYNC1H1, DYNC1I1, DYNC2I1, DYNC2LI1, DYRK1A, DZIP1, DZIP1L, DZIP3, E2F5, ECE1, ECPAS, EDARADD, EDC3, EDIL3, EEA1, EEF1AKMT2, EEF2, EEF2K, EEFSEC, EFCAB6, EFR3A, EHBP1, EHBP1L1, EHD2, EHMT1, EI24, EIF2AK1, EIF2S2, EIF3D, EIF3E, EIF3H, EIF3I, EIF4B, EIF4E3, EIF4ENIF1, EIF4G3, EIF5, ELF1, ELF2, ELL2, ELMOD3, ELP2, ELP3, EMC2, EML2, EML4, EML5, ENGASE, ENO1, ENOX1, ENOX2, ENPP2, ENTPD4, ENTPD6, EP300, EPB41, EPB41L5, EPCAM, EPG5, EPS15, ERBB2, ERBIN, ERC1, ERCC4, ERCC6, ERI3, ERICH5, ERO1B, ESYT2, ETFA, ETV6, EVA1A, EVI5, EXOC2, EXOC6B, EXOSC1, EXOSC10, EXT2, EYA3, FAF1, FAM114A2, FAM120A, FAM135A, FAM13B, FAM169A, FAM171A1, FAM171B, FAM185A, FAM193A, FAM216A, FAM227B, FAM228B, FAM53B, FANCL, FARP2, FARSA, FAT1, FBN1, FBXL17, FBXL4, FBXO25, FBXO31, FBXO7, FBXW4, FBXW8, FCHO2, FCSK, FGD4, FGF12, FGF14, FGFR1, FGGY, FIG4, FIP1L1, FKBP15, FKBP5, FKBP8, FLCN, FLNB, FLVCR1, FNBP4, FNDC3A, FNDC3B, FNIP1, FNIP2, FNTA, FOCAD, FOXJ3, FOXK2, FOXO3, FOXP1, FRAS1, FRMPD1, FRYL, FSIP2, FSTL4, FTO, FUT8, FXR1, FYB2, G3BP2, GABPB1, GABPB2, GAD2, GADD45G, GALK2, GALNT17, GALNT2, GANAB, GAPVD1, GAS2, GBE1, GBF1, GCH1, GCN1, GDA, GDAP2, GDI2, GFM1, GFM2, GFPT1, GGA1, GGCX, GIGYF1, GIGYF2, GK5, GLB1, GLCCI1, GLE1, GLI3, GLIS3, GLS, GLUD1, GLYR1, GMCL1, GNB1, GNB4, GNS, GOLGA1, GOLGA4, GOLGA5, GOLM2, GON4L, GORASP2, GOT2, GPATCH1, GPATCH2L, GPBP1, GPBP1L1, GPD2, GPHN, GPLD1, GPN3, GRAMD2B, GRB10, GRHPR, GRIP1, GRK3, GRM4, GSE1, GSK3A, GSK3B, GSPT1, GTF2F2, GTF2H1, GTF2I, GTF2IRD2, GTF2IRD2B, GTF3C5, GUSB, H6PD, HABP4, HACL1, HADH, HADHB, HAT1, HCN2, HDAC1, HDAC5, HDAC9, HDGFL3, HEATR3, HEATR5A, HEATR5B, HECTD1, HECTD4, HELZ, HERC1, HERC2, HERC4, HERC5, HERPUD2, HIBADH, HIBCH, HIP1R, HIPK3, HMBOX1, HMG20A, HMGCL, HMGCLL1, HMGCS1, HNRNPA1L2, HNRNPC, HNRNPM, HOMER1, HOMER2, HOOK3, HP1BP3, HPS4, HPS5, HSPA4, HSPA4L, HTT, HUWE1, HYCC2, HYDIN, IARS1, IBTK, ICA1, IDE, IFFO1, IFT122, IFT46, IFT52, IGF2R, IL16, IL17RB, IL20RA, IL6R, ILKAP, ILRUN, INCENP, INO80, INO80C, INSR, INTS3, INTS4, INTS6L, IPMK, IPO5, IQCK, IQGAP1, IREB2, ITCH, ITFG1, ITFG2, ITGA8, ITGA9, ITPKC, ITSN2, JKAMP, KANSL1, KANSL1L, KAT6A, KAT6B, KATNA1, KATNAL1, KCNB2, KCNC1, KCNC4, KCNH1, KCNMA1, KCNQ1, KCTD3, KDELR2, KDM1A, KDM1B, KDM2A, KDM3B, KDM4B, KDM4C, KDM5B, KDM8, KIAA0319, KIAA0319L, KIAA0586, KIAA1217, KIAA1328, KIF1B, KIF27, KIF3A, KIF3B, KL, KLC1, KLHDC10, KLHDC4, KLHL22, KLHL3, KLHL8, KMT2A, KMT2C, KMT2E, KMT5B, KPNA5, KPNA6, KRABD5, LARP1B, LCA5, LCLAT1, LCORL, LCP1, LDLR, LDLRAD3, LIMCH1, LMBR1, LMBRD2, LMLN, LMNB2, LMO1, LONP2, LPAR1, LPGAT1, LPIN1, LPP, LRBA, LRCH1, LRCH3, LRFN5, LRIG1, LRP11, LRP5, LRP6, LTN1, LYSMD1, LYST, LZIC, MACF1, MACO1, MACROH2A1, MAD1L1, MAGI2, MAGI3, MAML3, MAN1A1, MAN1A2, MAN2A1, MANBA, MAP2K1, MAP2K4, MAP2K6, MAP3K1, MAP3K11, MAP3K13, MAP3K15, MAP3K21, MAP3K4, MAP3K5, MAP4K3, MAP7D1, MAPK8, MAPKBP1, MAPRE2, MARCHF6, MARF1, MARK4, MBD2, MBNL1, MBOAT2, MBTPS1, MCC, MCCC1, MCF2L2, MCMBP, MCTP2, MCU, ME3, MED1, MED12L, MED13, MED13L, MED15, MED27, MEF2A, MEIS3, MEMO1, METRNL, METTL3, METTL8, MGA, MIA2, MIB1, MICAL3, MIER2, MIGA1, MIMS1, MINDY3, MIPOL1, MISP, MKLN1, MLH1, MLLT1, MLYCD, MMS19, MOB1B, MPHOSPH8, MPHOSPH9, MRC1, MRNIP, MROH1, MRPL2, MRPL47, MRPS35, MSANTD3, MSH3, MTA3, MTCL1, MTCL2, MTDH, MTHFD1L, MTHFR, MTM1, MTMR12, MTMR14, MTMR3, MTMR7, MTO1, MTRES1, MTUS1, MUC13, MVP, MYCBP2, MYH9, MYO1B, MYO1D, MYO1E, MYO3A, MYO5C, MYO9A, MYT1L, N4BP2L2, NAA40, NAA60, NAALADL2, NAB1, NAGPA, NAIP, NALCN, NARF, NASP, NBAS, NBEA, NBR1, NCEH1, NCOA2, NCOA4, NCOA6, NCOR1, NCOR2, NDFIP1, NDUFA10, NDUFAF6, NDUFB2, NDUFV1, NECTIN3, NEK1, NEK6, NEK7, NEK9, NEMF, NF1, NFATC3, NFIC, NFX1, NHLRC2, NHSL1, NINL, NIPAL3, NIPBL, NIPSNAP2, NKIRAS1, NLGN4X, NMD3, NME7, NMNAT2, NOB1, NOC3L, NOD1, NOL4, NOLC1, NOP14, NPEPPS, NPHP4, NPM1, NPTN, NRDC, NRF1, NRXN1, NSD2, NSFL1C, NSMAF, NT5C2, NT5C3A, NUBPL, NUDC, NUDT2, NUP133, NUP188, NUP205, NUP35, NUP42, NUP54, NUP98, NUTF2, NVL, NXN, OAT, OAZ1, OGA, OGDH, OGFOD3, OMA1, ORC3, ORC5, OSBPL10, OTUD7B, OTULIN, OXSR1, P4HB, PABPC1, PAFAH1B2, PAIP2, PAK2, PAK3, PALS1, PAM, PAN3, PAPOLA, PAPPA2, PARN, PARVA, PATJ, PATL1, PBX3, PCCA, PCMTD1, PCNT, PCNX1, PCNX2, PDCD11, PDE3B, PDE4D, PDE4DIP, PDE5A, PDE8A, PDE8B, PDGFRA, PDIA4, PDPK1, PDS5A, PDZD2, PEDS1, PER2, PEX13, PEX3, PFKFB2, PGAP3, PHACTR2, PHC3, PHF21A, PHIP, PHKB, PHLDB1, PHLDB2, PHLDB3, PHRF1, PHTF1, PHTF2, PHYKPL, PI4KB, PIAS1, PIAS2, PIBF1, PICALM, PIGN, PIGU, PIK3C2A, PIK3C3, PIK3CB, PIP4K2B, PIP5K1C, PITPNB, PITPNM2, PITRM1, PKN1, PKP2, PLCB4, PLCE1, PLCH1, PLEKHA5, PLEKHM1, PLOD2, PLPBP, PLPPR1, PLXNA2, PLXNC1, PLXND1, PMM2, PMS1, PMS2, PNLIPRP2, PNN, POC5, POLI, POLL, POLR2A, POLR2J3, POLR3A, POLR3C, POM121, POM121C, POMT1, POP1, PPA1, PPA2, PPFIA1, PPFIBP1, PPIL2, PPIL3, PPIP5K1, PPM1A, PPME1, PPOX, PPP1R12B, PPP1R13B, PPP1R21, PPP1R37, PPP2R1B, PPP2R2A, PPP2R3B, PPP2R3C, PPP4R1, PPP4R3B, PPP6R2, PPP6R3, PRDM4, PRELID2, PREPL, PREX1, PREX2, PRKAR1A, PRKAR1B, PRKAR2A, PRKCE, PRKCH, PRKDC, PRMT9, PROSER3, PRPF39, PRPSAP1, PRPSAP2, PRR14L, PRRC2B, PRRC2C, PRRG1, PRUNE1, PRUNE2, PSD3, PSD4, PSEN1, PSMA7, PSMB5, PSMD1, PSMD11, PSMD5, PSME3, PSME3IP1, PSME4, PTBP3, PTGES3, PTGR1, PTK2, PTP4A2, PTPN13, PTPN4, PTPN9, PTPRA, PTPRE, PTPRK, PTPRM, PTPRN2, PTTG1IP, PUM1, PUM2, PUM3, PUS7, QKI, QTMAN, R3HDM1, R3HDM2, RAB11FIP1, RAB11FIP3, RAB18, RAB21, RAB27A, RAB2A, RAB3GAP2, RAB3IP, RAB6A, RABGAP1, RABGAP1L, RABGEF1, RABGGTA, RAC1, RAD23B, RAD9B, RALB, RALBP1, RALGAPA1, RALY, RANBP17, RANBP2, RAP1GAP2, RAPGEF5, RARS1, RASA4, RASA4B, RASAL2, RASGEF1B, RASGRF1, RB1, RB1CC1, RBBP7, RBFOX2, RBL1, RBL2, RBM17, RBM23, RBM27, RBM33, RBM39, RBM4, RBM5, RBM6, RBPMS, RC3H1, RCOR1, RDH11, REEP1, RELL1, REPS1, REPS2, RER1, RERE, REV1, REXO4, RFX2, RGL1, RGL3, RGMB, RGS12, RHBDD1, RHEB, RHOBTB3, RILPL1, RIMBP2, RIMS2, RIN2, RLF, RMDN1, RMDN3, RMND5A, RNF10, RNF111, RNF13, RNF138, RNF144A, RNF168, RNF169, RNF19A, RNF19B, RNF213, RNF216, RNF34, RNF38, RNF8, RNGTT, ROBO2, RPA1, RPAP2, RPH3AL, RPLP1, RPN1, RPP30, RPRD1A, RPRD1B, RPS5, RPS6KA3, RPS6KA6, RPS6KC1, RRAGD, RREB1, RSF1, RSRC1, RTN4, RTN4IP1, RUFY1, RUFY3, RYK, RYR2, SAFB, SAFB2, SAMD11, SAMD8, SANBR, SASH1, SBDS, SBNO1, SCAF8, SCAP, SCFD1, SCLT1, SCMH1, SCN8A, SCNN1G, SCTR, SCYL2, SDF4, SDK1, SEC11A, SEC22A, SEC23B, SEC24B, SEC31A, SEC63, SEL1L3, SELENOI, SELENOT, SEMA4B, SENP1, SENP2, SENP6, SEPTIN10, SEPTIN2, SEPTIN9, SERAC1, SERPINE2, SETBP1, SETD2, SETD3, SETD5, SETD7, SETDB2, SETX, SEZ6L2, SF3B1, SF3B3, SFMBT1, SFMBT2, SFSWAP, SFXN5, SGK3, SGPL1, SGSM1, SH3D19, SH3RF1, SHF, SHKBP1, SHOC2, SHQ1, SIL1, SIM1, SIPA1L2, SIPA1L3, SIRAL1, SLC12A6, SLC16A9, SLC22A3, SLC25A13, SLC25A16, SLC25A18, SLC25A26, SLC25A36, SLC25A45, SLC29A4, SLC30A6, SLC30A9, SLC33A1, SLC35A3, SLC35D2, SLC35F4, SLC37A3, SLC39A8, SLC41A2, SLC43A1, SLC43A2, SLC45A4, SLC4A10, SLC4A4, SLC7A2, SLC8A1, SLC9B1, SLC9D1, SLCO5A1, SLFN5, SLMAP, SLTM, SMAD2, SMAP2, SMARCA2, SMARCA5, SMARCC1, SMC3, SMG1, SMN1, SMOC1, SMU1, SNAP47, SND1, SNED1, SNTB2, SNTG1, SNW1, SNX11, SNX13, SNX14, SNX2, SNX25, SNX27, SNX29, SNX6, SNX9, SOAT1, SOBP, SOCS7, SORL1, SOS2, SOX13, SOX5, SOX6, SP100, SPAG16, SPAG9, SPATA13, SPATS2, SPECC1L, SPEN, SPG21, SPICE1, SPIDR, SPIRE2, SPPL3, SPTLC2, SPTY2D1, SQSTM1, SRBD1, SRCAP, SRP68, SRRM2, SRSF3, SSBP3, SSR2, ST13, ST18, ST7L, STAG2, STAM, STAT3, STAU2, STEAP3, STK32C, STK33, STK39, STPG2, STRN3, STT3A, STT3B, STX12, STX17, STX4, STX5, STX6, STXBP4, STXBP5, STYXL1, SUCLA2, SUCO, SUN1, SUPT3H, SUSD1, SUSD4, SUZ12, SV2B, SVEP1, SYNDIG1, SYNE2, SYNJ2, SYPL1, SYT11, SYT7, SYTL4, TADA2A, TAF15, TALDO1, TAMM41, TANC1, TANC2, TARBP1, TARS2, TASOR, TASP1, TATDN2, TBC1D1, TBC1D12, TBC1D14, TBC1D19, TBC1D22A, TBC1D30, TBC1D4, TBC1D8B, TBC1D9, TBCD, TBCE, TBCEL, TBCK, TBL1Y, TC2N, TCEA3, TCERG1L, TCF25, TCFL5, TCP11L1, TDG, TDRD3, TEAD1, TENT2, TEP1, TERF2, TESK1, TEX2, TEX9, TFDP2, TFG, TGFBR2, THADA, THAP4, THOC1, THRB, THSD1, THSD7A, TIAM1, TIMM23, TIMMDC1, TIPIN, TJP1, TLCD4, TLK1, TLK2, TM2D1, TM7SF3, TMCC1, TMCC3, TMEM117, TMEM132D, TMEM135, TMEM138, TMEM184B, TMEM192, TMEM232, TMEM245, TMEM268, TMEM38A, TMEM38B, TMEM39B, TMEM50B, TMEM62, TMF1, TMOD1, TMOD2, TMOD4, TMPRSS2, TMX1, TNFRSF11A, TNFRSF21, TNK2, TNKS2, TNNI3K, TNPO1, TNPO2, TNPO3, TNRC18, TNRC6B, TNRC6C, TNS3, TOLLIP, TOM1L1, TOM1L2, TOX, TP53BP1, TP53BP2, TPCN1, TPM4, TPP2, TPPP, TPST1, TRA2B, TRAM1, TRAPPC10, TRAPPC6B, TRAPPC9, TRIM14, TRIM24, TRIM33, TRIM35, TRIM37, TRIM72, TRIO, TRIP12, TRIP4, TRIT1, TRMT10B, TRMT44, TRPC4AP, TRPM7, TRRAP, TSGA10, TSPAN31, TTBK2, TTC1, TTC7B, TTC8, TTLL7, TUBGCP3, TULP4, TUSC3, TXLNA, TXLNG, TXNDC11, TXNDC12, TYW1, TYW1B, UBA2, UBAP2, UBAP2L, UBE2D2, UBE2K, UBE2Q2, UBE2R2, UBE3A, UBE3C, UBE3D, UBE4B, UBP1, UBQLN1, UBR1, UBR2, UBR3, UBR5, UBR7, UBXN7, UCHL5, UFD1, UGGT1, UGP2, UHRF2, UIMC1, ULK4, UNC13A, UNC13B, UNC45A, UNC79, UNC80, UPK3BL1, URI1, UROS, USP10, USP12, USP13, USP14, USP24, USP25, USP28, USP3, USP30, USP31, USP33, USP34, USP36, USP37, USP4, USP45, USP48, USP54, USP7, UTP18, UTP4, UTRN, UVRAG, VAPA, VAT1L, VAV2, VDAC3, VEZT, VILL, VIRMA, VMP1, VOPP1, VPS11, VPS13A, VPS13B, VPS13C, VPS13D, VPS33A, VPS35L, VPS36, VPS37A, VPS41, VPS45, VPS50, VPS53, VPS8, VRK1, VSIG10, VWA3A, VWA5A, VWA8, WARS1, WDFY1, WDFY3, WDPCP, WDR33, WDR41, WDR48, WDR7, WDTC1, WNK1, WRNIP1, WWC1, XIAP, XKR9, XPC, XPO1, XPO5, XPO6, XPR1, XRN2, YARS1, YEATS2, YME1L1, YPEL2, YTHDF2, YWHAE, ZBTB11, ZBTB20, ZBTB44, ZBTB46, ZC3H11A, ZC3H14, ZC3H18, ZC3H7B, ZCCHC2, ZCCHC4, ZCWPW1, ZDBF2, ZDHHC21, ZDHHC4, ZFAND4, ZFAT, ZFHX3, ZFR, ZFX, ZFY, ZFYVE9, ZKSCAN1, ZMIZ1, ZMYM1, ZMYM2, ZMYM4, ZMYM5, ZMYND11, ZNF148, ZNF236, ZNF292, ZNF362, ZNF398, ZNF410, ZNF432, ZNF451, ZNF462, ZNF483, ZNF516, ZNF532, ZNF559-ZNF177, ZNF562, ZNF568, ZNF573, ZNF586, ZNF607, ZNF608, ZNF680, ZNF714, ZNF81, ZNF827, ZNF839, ZNF84, ZNF841, ZNF862, ZNG1E, ZP3, ZPBP, ZSWIM5, ZSWIM6
